Source: Rummagene, which extracts columns of genes from supplementary tables. Genes are given as human symbols even where the study used another organism, and not in the table's order.

Genes (62): FMR1, GABRG2, HRAS, NOTCH3, ADK, ECM1, ATM, SMARCA1, PRKCG, TUBB2B, GJC2, CLP1, POLG, EIF2B5, PIGY, KCTD7, KCNH1, PEX1, SLC26A3, ARSA, BDNF, EXOSC8, TSEN2, CEP104, ZDHHC15, COQ8A, SDHA, SPTAN1, NUBPL, TCTN3, CASR, CHRNA2, SZT2, PTPN4, ATRX, AMT, MKS1, KNL1, NECAP1, FXN, GYS1, PCDH19, IFNG, MPC1, DCX, SHROOM4, ALDH7A1, GRIN1, PHGDH, CSPP1, LIAS, STRADA, DNM1L, JMJD1C, NDN, NDUFAF5, RERE, VPS53, TMEM237, MCCC2, SATB2, SLC17A5
Column: 12881_2018_699_MOESM1_ESM.docx-0-AARS
Caption: A genetic panel which is related to ID was designed, containing 5**1**  Table S1. List of 512 candidate genes. (DOCX 20 kb)

Genes (63): NPHP1, TMEM67, SLC26A4, COQ8A, DOCK6, FADD, JPH3, GRIN2A, TUBGCP6, CEP135, RHOBTB2, POMGNT1, ATN1, ARSL, CSTB, ANKLE2, SPTBN2, IKBKG, NDUFB3, TSEN34, GABBR2, SMC1A, SEPSECS, VRK1, FOLR1, STS, ADRA2B, SCARB2, EEF1A2, CACNA1A, HSD17B10, PRNP, KRAS, ATXN1, EIF4G1, PLA2G6, TBC1D24, CNNM2, HAX1, MCPH1, PCLO, PUS1, GAL, CHRNA4, DENND5A, GLB1, NDUFA1, ALG1, OFD1, KDM5C, LMBRD1, BEAN1, MRE11, TDP1, ZEB2, PIGA, ST3GAL5, NEU1, MLC1, CC2D2A, PEX2, KCNJ10, SLC19A3
Column: 12881_2018_699_MOESM1_ESM.docx-0-ABCB7
Caption: A genetic panel which is related to ID was designed, containing 5**1**  Table S1. List of 512 candidate genes. (DOCX 20 kb)

Genes (63): QDPR, WDR45, TSEN54, CEP152, NF1, KRIT1, NDUFS1, ALG11, OPHN1, PLCB1, SPTLC2, MMAA, PPOX, KATNB1, SMC3, EFHC1, NPRL2, TGIF1, COX14, CDK5, TOE1, CHRNB2, INPP5E, NDUFA11, FOXG1, PDE6D, KCNJ11, DOCK7, AMER1, PIGL, CTSA, SLC2A1, ARV1, MDH2, BEAN1, CNTN2, GAMT, SERPINI1, GABRA1, PEX26, HSD17B4, ATP13A2, CACNA1D, ATXN10, SIK1, TBCE, ZFX, STX1B, TWNK, PROC, GLDC, DEPDC5, ELP4, HCN1, GRIN2B, AP3B2, KATNIP, ROGDI, ADSL, LMNB2, SLC1A2, MRE11, SCN1A
Column: 12881_2018_699_MOESM1_ESM.docx-0-ABCC8
Caption: A genetic panel which is related to ID was designed, containing 5**1**  Table S1. List of 512 candidate genes. (DOCX 20 kb)

Genes (63): GATM, SETBP1, TGM6, GRIN2D, SCN1B, TTBK2, PIGN, NDUFS2, APTX, ARX, GABRA6, FOXP1, L2HGDH, PLEKHG4, DHFR, PRODH, FASTKD2, SLC1A3, PDGFB, STXBP1, WDR62, SLC35A2, CACNA1H, INS, KCNMA1, EMX2, CEP290, NF2, PPP2R2B, MMAB, RPGRIP1L, ATP1A2, SNAP29, SIL1, KIAA0586, TBP, NPRL2, CDK5RAP2, TPP1, ZIC2, EHMT1, DPYD, PAFAH1B1, RAB39B, ALG13, GLRA1, HTT, TYROBP, KCNA1, SRPX2, MTHFR, MECP2, CTSD, ATXN2, HCN2, BOLA3, NDUFAF2, LMX1B, COX6B1, PGAP2, CNTNAP2, CLCN2, AFG3L2
Column: 12881_2018_699_MOESM1_ESM.docx-0-ABCD4
Caption: A genetic panel which is related to ID was designed, containing 5**1**  Table S1. List of 512 candidate genes. (DOCX 20 kb)

Genes (63): TTC21B, NDUFAF1, CLN3, HUWE1, RPIA, SUOX, TCF4, SLC46A1, PDGFRB, RAD21, PGAP3, SNIP1, MAN1B1, ST3GAL3, PIGO, GRIN3B, SCN2A, ZBTB18, MMACHC, GABRB1, ALG3, PLPBP, UBA5, SIX3, TREM2, GATM, SLC20A2, ARG1, PAH, DIP2B, NHLRC1, KCNA2, NPRL3, MTOR, EIF2B1, IQSEC2, FGF12, CEP41, GLUL, MED17, WWOX, BRAT1, KCNQ1, ASAH1, COA5, ATXN3, CACNB4, TMEM138, CDK6, FOXP2, EPB41L1, ATP1A3, SETX, DRD3, PLP1, CPA6, GBA1, CTSF, KIF11, PPT1, HFE, NDUFS4, LAMB1
Column: 12881_2018_699_MOESM1_ESM.docx-0-ACADSB
Caption: A genetic panel which is related to ID was designed, containing 5**1**  Table S1. List of 512 candidate genes. (DOCX 20 kb)

Genes (63): ASPM, MANBA, UBE3A, XK, ATP2A2, ZNF335, ISG15, PRRT2, NHS, LAMC3, PIGT, MTR, NRCAM, TCN2, CDKL5, CPS1, TTC38, PDHA1, SYN1, PLPBP, PGK1, CYB5R3, MEF2C, GNAO1, DMPK, TREX1, EPM2A, MPC1, SNRPN, AMACR, FGF14, AHI1, HNF1B, GABRB2, DRD5, SLC25A12, PRDM8, EIF2B2, ATXN7, TMEM165, COASY, SGCE, KCNB1, PAK3, RANBP2, SCN3A, SLC6A1, NDUFAF2, NDUFS6, KCNQ2, ARHGAP31, CERS1, CLN5, FOXRED1, MMADHC, GRN, SLC12A5, GCK, CACNG2, RTTN, IDH2, KIF1A, ST3GAL5
Column: 12881_2018_699_MOESM1_ESM.docx-0-ACTB
Caption: A genetic panel which is related to ID was designed, containing 5**1**  Table S1. List of 512 candidate genes. (DOCX 20 kb)

Genes (63): PNKP, FKTN, AKT1, SLC25A15, CAD, PIGV, MAPK10, IDS, PTCHD1, PHC1, ARHGEF9, MFSD2A, ATP2B3, RARS2, TMEM216, MOCS1, SYNGAP1, GOSR2, BTD, CHD2, KIFBP, HNRNPU, CLN6, ATXN8, AMER1, FRRS1L, TSC1, MTRR, LBR, TCTN1, SLC13A5, PANK2, NDUFV1, SLC9A6, DNAJC5, SOBP, ITPA, EVC, NRXN1, PDXP, SCN8A, TTPA, GSS, DTNBP1, KCNQ3, SHANK3, XPR1, PRICKLE1, CPT2, GABRB3, GCSH, ZNF41, NIPBL, RYR3, D2HGDH, UROD, ATCAY, STIL, CENPE, KCNC1, NDUFAF3, EIF2B3, COG7
Column: 12881_2018_699_MOESM1_ESM.docx-0-ACY1
Caption: A genetic panel which is related to ID was designed, containing 5**1**  Table S1. List of 512 candidate genes. (DOCX 20 kb)

Genes (60): LGI1, FTL, KCNT1, DBH, SLC25A22, MFSD8, NDE1, NDUFV2, TSC2, ATIC, CHMP1A, NDUFAF4, AFG2A, GFAP, SCN9A, PHF6, GPHN, PTF1A, NOP56, CPAP, ZNF423, ATP6AP2, AMPD2, MOCS2, TMEM231, CRH, ALDH5A1, B9D1, PNPO, KCNC3, STK11, SLC9A9, GUF1, EXOSC3, DNM1, ITPR1, EIF2B4, PRICKLE2, RELN, GABRD, IER3IP1, SLC16A1, KIF7, SHH, ZBTB18, MBD5, HP, VPS13B, ARL13B, TUBA1A, TCTN2, PDYN, CLN8, KNL1, PIGW, SYP, NTNG1, EBP, FLNA, SASS6
Column: 12881_2018_699_MOESM1_ESM.docx-0-ADGRV1
Caption: A genetic panel which is related to ID was designed, containing 5**1**  Table S1. List of 512 candidate genes. (DOCX 20 kb)

Paper: PMC6208086
